Paper: PMC4774017
Gene lists read by software from the paper's tables and supplementary files (Rummagene). Names were converted to human gene symbols, whatever the organism studied; row order is not kept.

Column: 13073_2016_269_MOESM5_ESM.txt--GENE_INFO
Genes (1654): AAAS, AARS1, AARS2, AASS, ABCA1, ABCA12, ABCA4, ABCB11, ABCB4, ABCB6, ABCC2, ABCC6, ABCC8, ABCC9, ABCD1, ABCG8, ABHD12, ABHD5, ABRAXAS1, ACAD8, ACAD9, ACADM, ACADS, ACADSB, ACADVL, ACAT1, ACE, ACKR1, ACO2, ACSF3, ACTN1, ACTN2, ACVR2B, ACVRL1, ADA, ADA2, ADAM9, ADAMTS10, ADAMTS13, ADAMTS2, ADAMTSL2, ADAMTSL4, ADAR, ADCY5, ADGRV1, ADK, ADSL, AFG2A, AFG3L2, AFP, AGA, AGBL1, AGK, AGL, AGPAT2, AGRN, AGT, AGTR1, AGXT, AHCY, AHI1, AICDA, AIFM1, AIP, AIRE, AK1, AK2, AKAP9, AKR1D1, ALAD, ALAS2, ALB, ALDH1A3, ALDH3A2, ALDH4A1, ALDH5A1, ALDH7A1, ALDOB, ALG1, ALG12, ALG14, ALG2, ALG3, ALG6, ALG8, ALG9, ALK, ALMS1, ALOX12B, ALOXE3, ALPL, ALX3, ALX4, AMH, AMHR2, AMN, AMPD1, AMPD2, AMT, ANK2, ANKK1, ANKS6, ANO10, ANO5, ANOS1, AP4M1, APC, APOA4, APOB, APOC3, APOE, APRT, APTX, AQP2, AR, ARFGEF2, ARG1, ARHGEF6, ARID1B, ARID2, ARL2BP, ARMC5, ARSA, ARSB, ARSL, ASAH1, ASB10, ASCC1, ASL, ASNS, ASPM, ASS1, ASXL1, ATF6, ATIC, ATL1, ATM, ATP13A2, ATP1A2, ATP2B3, ATP5F1A, ATP6V0A2, ATP6V0A4, ATP6V1B1, ATP7B, ATP8B1, ATRX, AUH, AURKC, B3GLCT, B4GALNT1, B4GALT7, BAAT, BANK1, BAP1, BARD1, BBS1, BBS10, BBS12, BBS2, BBS7, BBS9, BCHE, BCKDHA, BCKDHB, BCKDK, BCL10, BCS1L, BEST1, BICD2, BLM, BLOC1S6, BLVRA, BMP15, BMP4, BMPR1A, BMPR2, BMS1, BRAF, BRCA1, BRCA2, BRIP1, BSND, BTD, C19orf12, C1GALT1C1, C1QA, C1S, C2CD3, C5, C6, C7, C8B, C9, CA1, CA2, CA4, CA5A, CA8, CABP4, CACNA1B, CACNA1C, CACNA1D, CACNA1S, CACNA2D4, CACNB2, CALM1, CANT1, CAPN3, CARS2, CASK, CASP10, CASP8, CASQ2, CASR, CAV1, CBL, CBS, CC2D2A, CCBE1, CCDC170, CCDC39, CCDC40, CCDC88C, CCN6, CCT5, CCT7, CD207, CD247, CD2AP, CD36, CD3D, CD3G, CD4, CD8A, CDAN1, CDH1, CDH15, CDH23, CDHR1, CDK5RAP2, CDKN2A, CDON, CDT1, CENPE, CENPF, CEP120, CEP152, CEP164, CEP290, CEP41, CEP57, CERKL, CETP, CFAP298, CFAP418, CFAP53, CFB, CFH, CFI, CFTR, CHAT, CHCHD10, CHD7, CHEK2, CHM, CHN1, CHRNA1, CHRNA4, CHRND, CHRNG, CHST14, CHST3, CHST6, CHST8, CIB2, CILK1, CKAP2L, CLCN1, CLCN2, CLCNKA, CLCNKB, CLDN14, CLDN16, CLDN19, CLIC2, CLMP, CLN3, CLN5, CLN6, CLN8, CLP1, CLPB, CLRN1, CNGA3, CNGB1, CNGB3, CNNM4, CNTNAP2, COA8, COG4, COG6, COL11A2, COL12A1, COL17A1, COL18A1, COL1A1, COL1A2, COL27A1, COL2A1, COL3A1, COL4A4, COL4A5, COL4A6, COL5A1, COL5A2, COL6A1, COL6A2, COL6A3, COL7A1, COL9A1, COLEC11, COLQ, COQ2, COQ4, COQ8A, COQ8B, COX10, COX4I2, COX6A1, COX6B1, CP, CPA6, CPAP, CPLANE1, CPN1, CPOX, CPS1, CPT1A, CPT2, CRADD, CRB1, CRB2, CRBN, CRELD1, CRLF1, CRPPA, CRTAP, CRX, CRYAA, CRYAB, CRYBB3, CSF1R, CSF2RB, CSNK1D, CSPP1, CSRP3, CST3, CSTA, CSTB, CTC1, CTH, CTHRC1, CTNS, CTPS1, CTRC, CTSA, CTSC, CTSD, CTSF, CUBN, CUL7, CYB5R3, CYBA, CYBB, CYC1, CYP11A1, CYP11B1, CYP11B2, CYP17A1, CYP19A1, CYP1B1, CYP21A2, CYP24A1, CYP27A1, CYP27B1, CYP2R1, CYP2U1, CYP4F22, CYP4V2, CYP7B1, D2HGDH, DAG1, DARS1, DARS2, DBH, DBT, DCAF17, DCAF8, DCLRE1C, DDB2, DDC, DDHD2, DDR2, DDX11, DES, DGKE, DGUOK, DHCR24, DHCR7, DHDDS, DHFR, DHODH, DHTKD1, DKC1, DLD, DLL3, DMD, DMGDH, DMP1, DMXL2, DNAAF1, DNAAF11, DNAH11, DNAH5, DNAI1, DNAI2, DNAJC19, DNAJC6, DNM2, DNMT3B, DOCK2, DOCK6, DOK7, DPAGT1, DPM1, DPM3, DPY19L2, DPYD, DPYS, DRD2, DSC2, DSC3, DSG2, DSP, DSPP, DST, DTNA, DTNBP1, DUOX2, DUSP6, DYM, DYNC1H1, DYNC2H1, DYNC2I1, DYNC2I2, DYSF, EARS2, ECE1, ECEL1, ECM1, EDA, EDAR, EFHC1, EGF, EGFR, EIF2AK4, EIF2B1, EIF2B2, EIF2B3, EIF2B4, EIF2B5, ELAC2, ELMOD3, ELN, EMD, EMG1, EMP2, ENAM, ENG, ENO3, ENPP1, EOGT, EP300, EPB42, EPCAM, EPG5, EPHA2, EPHB2, EPM2A, EPX, ERCC1, ERCC2, ERCC3, ERCC4, ERCC6, ERCC6L2, ERMAP, ESCO2, ESPN, ETFA, ETFB, ETFDH, ETHE1, EVC, EVC2, EXOSC3, EYA1, EYS, F10, F11, F13A1, F2, F5, F7, F8, F9, FA2H, FAH, FAM161A, FAM20A, FAN1, FANCA, FANCC, FANCE, FANCF, FANCG, FANCI, FARS2, FASLG, FAT4, FBLN5, FBN1, FBN2, FBP1, FBXL4, FCGR3A, FCGR3B, FCN3, FECH, FERMT1, FGA, FGB, FGD1, FGD4, FGF23, FGF3, FGF8, FGFR1, FGFR3, FGFR4, FGG, FH, FIG4, FKBP10, FKRP, FKTN, FLCN, FLG, FLNA, FLNB, FLT4, FLVCR2, FMO3, FOLR1, FOXE3, FOXG1, FOXI1, FOXRED1, FRAS1, FREM2, FRMD7, FSHB, FSHR, FTCD, FTL, FTO, FUCA1, FUS, FUT1, FUT6, FXN, FYCO1, G6PC1, G6PC3, G6PD, GAA, GABRG2, GAD1, GAL3ST2, GALC, GALE, GALK1, GALNS, GALNT14, GALNT3, GALT, GAMT, GAN, GATA4, GATA6, GATM, GBA1, GBA2, GBE1, GCDH, GCGR, GCH1, GCK, GCM2, GCNT2, GDAP1, GDF2, GDF3, GDF5, GDF6, GFER, GFI1, GFM1, GFPT1, GGCX, GHR, GHRHR, GHSR, GJA1, GJA5, GJA8, GJB1, GJB2, GJB3, GJB4, GJB6, GJC2, GLDC, GLI2, GLI3, GLRA1, GLRB, GLUD2, GLYCTK, GM2A, GMPPA, GMPPB, GNAT1, GNE, GNMT, GNPAT, GNPTAB, GNPTG, GNRHR, GORAB, GOSR2, GP1BA, GP9, GPD1L, GPI, GPIHBP1, GPR101, GPR179, GPSM2, GPX4, GRHPR, GRIN2A, GRIN2B, GRM6, GRN, GRXCR1, GSS, GTF2H5, GTPBP3, GUCA1A, GUCY1A1, GUCY2C, GUSB, GYG1, GYPA, GYS1, GYS2, H6PD, HADH, HADHA, HADHB, HAX1, HBB, HBD, HCN4, HDAC8, HESX1, HEXA, HEXB, HFE, HFM1, HGD, HGF, HGSNAT, HIBCH, HINT1, HJV, HK1, HLCS, HMBS, HMGCL, HMGCS2, HNF1A, HNF1B, HNF4A, HNRNPA1, HOGA1, HOXB1, HPCA, HPD, HPGD, HPS1, HPS3, HPS4, HPS5, HPSE2, HR, HRAS, HS6ST1, HSD11B2, HSD17B10, HSD17B3, HSD17B4, HSD3B2, HSD3B7, HSPB1, HSPB3, HTRA1, HYAL1, HYCC1, HYDIN, IDH2, IDUA, IER3IP1, IFIH1, IFNGR1, IFT122, IFT140, IFT172, IFT80, IGHMBP2, IGLL1, IKBKG, IL10RA, IL11RA, IL12RB1, IL17F, IL17RD, IL36RN, IL7R, IMPDH1, IMPG1, IMPG2, INPP5E, INSL3, INSR, INVS, IQCB1, IRAK4, IRF6, IRF7, IRS1, ISCU, ISG15, ITGA2B, ITGA7, ITGA8, ITGB2, ITGB3, ITGB4, ITGB6, IVD, IYD, JAG1, JAGN1, JAK3, JPH2, JUP, KANSL1, KARS1, KBTBD13, KCNA5, KCND3, KCNE1, KCNE2, KCNH2, KCNJ1, KCNJ10, KCNJ11, KCNJ2, KCNJ5, KCNK17, KCNQ1, KCNQ2, KCNQ3, KCNQ4, KCNT1, KCNV2, KCTD7, KEL, KERA, KHDC3L, KIAA0586, KIF1A, KIF1B, KIF1C, KIF5A, KIFBP, KIRREL3, KISS1, KISS1R, KIZ, KLF1, KLF11, KLHL10, KLHL3, KLHL40, KLHL41, KLK4, KLKB1, KMT2D, KNG1, KNL1, KPNA7, KPTN, KYNU, LAMA2, LAMA3, LAMA4, LAMB2, LAMB3, LAMC2, LARGE1, LARS1, LARS2, LBR, LCA5, LCAT, LCT, LDB3, LDLR, LDLRAP1, LEFTY2, LHB, LHFPL5, LHX4, LIAS, LIFR, LIG1, LIG4, LIM2, LIPA, LIPC, LIPH, LIPT1, LMNA, LMOD3, LOXHD1, LPIN1, LPIN2, LPL, LRIT3, LRMDA, LRP2, LRP4, LRP5, LRP6, LRPPRC, LRRK2, LRTOMT, LTBP2, LTBP4, LYST, LZTFL1, LZTR1, MAD1L1, MAK, MAN1B1, MAN2B1, MAP2K2, MASP1, MASP2, MASTL, MAT1A, MATR3, MBL2, MC2R, MC4R, MCC, MCCC1, MCCC2, MCEE, MCFD2, MCIDAS, MCOLN1, MCPH1, MECP2, MED13L, MED23, MEF2A, MEFV, MEGF10, MEN1, MERTK, MESP2, MFAP5, MFN2, MFSD8, MGME1, MIB1, MITF, MKKS, MKS1, MLC1, MLH1, MLH3, MLPH, MLYCD, MMAA, MMAB, MMACHC, MMADHC, MMP13, MMP20, MMP9, MMUT, MOCS1, MOCS2, MOGS, MPI, MPL, MPO, MPV17, MPZ, MRAP, MRE11, MRPL44, MRPS22, MSH2, MSH6, MSR1, MSRB3, MSX1, MSX2, MTFMT, MTHFR, MTMR2, MTO1, MTR, MTRFR, MTTP, MUSK, MUTYH, MVK, MYBPC3, MYD88, MYF6, MYH3, MYH6, MYH7, MYL2, MYL3, MYLK, MYLK2, MYO15A, MYO18B, MYO1A, MYO5B, MYO6, MYO7A, MYOC, MYOM1, MYPN, NAGA, NAGLU, NAGS, NARS2, NAT1, NBAS, NBEAL2, NBN, NCF1, NCF2, NCF4, NDP, NDST1, NDUFA10, NDUFA12, NDUFAF1, NDUFAF2, NDUFAF5, NDUFB3, NDUFS1, NDUFS6, NDUFS7, NDUFS8, NDUFV1, NEB, NECTIN4, NEK1, NEK8, NEU1, NEUROG3, NEXN, NF1, NFU1, NGF, NGLY1, NHEJ1, NHERF1, NHLRC1, NHS, NIN, NKX2-5, NLRP3, NLRP7, NME8, NMNAT1, NNT, NOBOX, NOD2, NODAL, NOTCH3, NPC1, NPC2, NPHP1, NPHP4, NPHS1, NPHS2, NPR2, NR0B1, NR0B2, NR2E3, NR3C1, NR5A1, NRL, NRXN1, NSD1, NSUN2, NT5C3A, NT5E, NTF4, NTRK1, NUBPL, OAT, OBSL1, OCA2, ODAD1, ODAD2, ODAPH, OFD1, OGG1, OPA1, OPLAH, OPN1SW, OPTN, ORC1, OSMR, OTC, OTOA, OTOF, OTOGL, OTX2, OXCT1, P2RX1, PAH, PALB2, PANK2, PAPSS2, PARK7, PARN, PAX4, PC, PCARE, PCBD1, PCCA, PCCB, PCDH15, PCDH19, PCLO, PCNT, PCSK9, PCYT1A, PDE11A, PDE6A, PDE6B, PDE6C, PDGFRB, PDHA1, PDSS2, PDX1, PEPD, PEX1, PEX10, PEX12, PEX2, PEX26, PEX5, PEX6, PEX7, PFKM, PFN1, PGAM2, PGAP1, PGAP2, PGM1, PGM3, PHGDH, PHKB, PHKG2, PHYH, PHYKPL, PI4KA, PIEZO1, PIGL, PIGN, PIGO, PIGV, PIK3R5, PINK1, PITX3, PJVK, PKD1, PKHD1, PKLR, PKP2, PLA2G2A, PLA2G6, PLA2G7, PLCD1, PLCE1, PLD1, PLEC, PLEKHG5, PLG, PLK4, PLOD1, PLOD2, PLOD3, PLP1, PMM2, PMP22, PMS2, PNKP, PNP, PNPLA6, PNPLA8, PNPO, PNPT1, POC1B, POF1B, POGLUT1, POLG, POLH, POLK, POLR1C, POLR3A, POLR3B, POMC, POMGNT1, POMGNT2, POMK, POMT1, POMT2, POR, PORCN, POU1F1, POU4F3, PPARG, PPOX, PPP2R1B, PPT1, PQBP1, PRB3, PRCD, PRDM16, PRDM5, PRF1, PRICKLE1, PRICKLE2, PRKAG3, PRKCD, PRKCG, PRKCSH, PRKN, PRKRA, PRLR, PRNP, PROC, PROK2, PROKR2, PROM1, PROP1, PROS1, PRSS1, PRSS56, PRX, PSAP, PSAT1, PSPH, PTCH1, PTCH2, PTEN, PTPN11, PTPRC, PTPRJ, PTS, PUS1, PXDN, PYCR1, PYGL, PYGM, RAB18, RAB23, RAB28, RAB3GAP1, RAB3GAP2, RAD50, RAD51, RAD51C, RAD54B, RAD54L, RAF1, RAG1, RAPSN, RARS1, RAX2, RB1, RBBP8, RBM20, RBM28, RD3, RDH11, RDH12, RECQL4, REEP1, REN, RET, RFT1, RFXAP, RGS9, RHAG, RHD, RHO, RIMS1, RIPK4, RLBP1, RMND1, RNASEH2A, RNASEH2B, RNASEH2C, RNASEL, RNF125, RNF135, RNF170, RNF216, ROBO2, ROBO3, ROGDI, ROR2, RP1, RP1L1, RPE65, RPGRIP1, RPGRIP1L, RPS19, RRM2B, RSPH1, RSPH3, RSPH4A, RSPO4, RTN2, RUNX2, RYR1, RYR2, SAA1, SACS, SAG, SALL2, SAMHD1, SAR1B, SBDS, SBF1, SC5D, SCARB2, SCN10A, SCN11A, SCN1A, SCN1B, SCN2A, SCN2B, SCN3B, SCN4A, SCN4B, SCN5A, SCN9A, SCNN1A, SCNN1B, SCNN1G, SCO1, SDCCAG8, SDHA, SDHB, SDHC, SDHD, SEC23A, SEC23B, SECISBP2, SELENON, SEMA3A, SEMA3E, SEPSECS, SERAC1, SERPINA1, SERPINA3, SERPINA6, SERPINA7, SERPINB7, SERPINC1, SERPINE1, SETBP1, SETX, SFTPB, SFTPC, SFXN4, SGCA, SGCB, SGCD, SGCE, SGCG, SGSH, SH3PXD2B, SH3TC2, SHH, SHROOM4, SI, SIL1, SIX5, SKIC3, SLC11A2, SLC12A1, SLC12A3, SLC12A6, SLC13A5, SLC14A1, SLC16A1, SLC17A5, SLC17A9, SLC19A2, SLC19A3, SLC20A2, SLC22A12, SLC22A5, SLC24A4, SLC25A1, SLC25A12, SLC25A13, SLC25A19, SLC25A20, SLC25A22, SLC25A38, SLC26A2, SLC26A3, SLC26A4, SLC26A8, SLC27A4, SLC29A3, SLC2A1, SLC2A10, SLC2A2, SLC2A9, SLC34A2, SLC34A3, SLC35A3, SLC35D1, SLC37A4, SLC38A8, SLC39A4, SLC39A5, SLC3A1, SLC40A1, SLC45A2, SLC46A1, SLC4A1, SLC4A11, SLC52A2, SLC52A3, SLC5A1, SLC5A2, SLC5A5, SLC67A1, SLC6A1, SLC6A19, SLC6A3, SLC6A5, SLC7A14, SLC7A7, SLC7A9, SLCO1B1, SLITRK6, SLURP1, SMAD9, SMARCAL1, SMC1A, SMO, SMPD1, SNAP29, SNCA, SNCB, SNRNP200, SNTA1, SNX10, SOD1, SOD3, SOS1, SOX17, SPATA16, SPATA7, SPG11, SPG7, SPINK1, SPINT2, SPR, SPRTN, SPRY4, SPTA1, SPTAN1, SPTB, SPTBN2, SPTLC1, SQSTM1, SRD5A2, SRP72, SRPX2, SRY, ST3GAL5, STAC3, STAMBP, STAR, STIM1, STOX1, STRA6, STRC, STX11, STXBP1, STXBP2, SUCLA2, SUCLG1, SUGCT, SUMF1, SUOX, SURF1, SYN1, SYNE1, SYNJ1, TAB2, TAC3, TACR3, TALDO1, TAP1, TAT, TBC1D20, TBC1D24, TBC1D4, TBC1D7, TBK1, TBX1, TBX18, TBX19, TBX20, TBX22, TBX6, TBXAS1, TCAP, TCIRG1, TCTN2, TCTN3, TECTA, TERT, TEX11, TF, TFG, TFR2, TG, TGDS, TGFB3, TGFBI, TGFBR1, TGFBR2, TGIF1, TGM1, TGM5, TGM6, TH, THBD, THRB, THSD1, TINF2, TK2, TLL1, TMC1, TMC6, TMCO1, TMEM126A, TMEM127, TMEM138, TMEM165, TMEM216, TMEM231, TMEM237, TMEM240, TMEM43, TMEM67, TMEM70, TMIE, TMPRSS15, TMPRSS3, TMPRSS6, TNC, TNF, TNFRSF13B, TNFRSF4, TNNI3, TNNT2, TNXB, TOR1A, TP53, TPI1, TPK1, TPMT, TPO, TPP1, TRAPPC11, TRAPPC9, TRDN, TREM2, TRHR, TRIM37, TRIOBP, TRIP11, TRMT1, TRMU, TRNT1, TRPC3, TRPC6, TRPM1, TRPM4, TRPM6, TRPS1, TRPV4, TSC1, TSC2, TSEN2, TSHB, TSHR, TSPAN12, TSPAN7, TTC21B, TTC7A, TTC8, TTI2, TTLL5, TTN, TTPA, TTR, TUBA1A, TUBB2A, TUBB4A, TUBGCP4, TUBGCP6, TULP1, TUSC3, TYMP, TYR, TYROBP, UBE2T, UBE3A, UBE3B, UBN1, UBQLN2, UCP3, UMPS, UNC119, UNC13D, UNC45B, UPB1, UQCRC2, UROC1, UROD, UROS, USH1C, USH1G, USH2A, USP8, UTP4, UVSSA, VANGL1, VARS2, VCL, VDR, VHL, VIPAS39, VKORC1, VPS13A, VPS13B, VPS33B, VRK1, VSX1, VSX2, WASHC5, WDPCP, WDR19, WDR35, WDR36, WDR62, WDR72, WDR73, WDR81, WFS1, WHRN, WNK1, WNK4, WNT10A, WNT10B, WNT4, WNT7A, WRAP53, WRN, WWOX, XDH, XIRP1, XPA, XPC, XPNPEP3, XRCC4, XYLT1, YARS2, ZAP70, ZBTB24, ZBTB42, ZEB1, ZEB2, ZFP57, ZFYVE26, ZFYVE27, ZMPSTE24, ZMYND10, ZNF408, ZNF423, ZNF469, ZNF513, ZNF644, ZNF81

Column: 13073_2016_269_MOESM6_ESM.xlsx-Sheet1-Unnamed_2
Genes (5): LDLR, PCSK9, SCN5A, SMAD3, TNNI3
